Source: Rummagene, which extracts columns of genes from supplementary tables. Genes are given as human symbols even where the study used another organism, and not in the table's order.

Genes (1650): DENR HNRNPM RALA USP39 RMC1 SAE1 PSPH PREP NLRP2 NRDC EIF5 NTMT1 PARP4 SEPTIN2 BAG2 CDK1 SRI RPL22L1 CSNK2A1 SLC17A8 MVP DRG2 USP9Y ASXL3 EDF1 RPP14 RPL11 XPO5 SSR1 PSMD9 ATP4A YWHAH GCLC RPS15A BYSL SRPRB RPS9 PFN2 CISD2 PDIA6 SET CTNNB1 HSPA8 METAP2 FUBP3 MTHFD1 API5 BCCIP IMMT RPS29 LRRC47 CSTF3 RBM12B PARK7 PSMD3 EDC4 GOT2 TNPO2 SRRM2 BAZ1A LAMP1 DRG1 CNOT9 H1-10 UBA3 LIG3 NDUFA9 HSPH1 NAA50 PPME1 NUP205 DEK RPL7L1 SUMO1 NOC2L IPO7 GAR1 GNPDA1 SNRPE FBXO2 TMEM70 ACTR3 PPP4R3A ABCF3 CCAR2 HNRNPLL FH EIF4A2 RBBP7 ACTG1 RAD23A LRBA MCTS2 RPA2 HUWE1 U2SURP TRA2A LLPH MPHOSPH10 UBR4 NUDT1 NUDCD1 ATP1B3 ECHS1 POLR1E MAPK1 PHGDH KPNA4 CUL4B UGDH TES RPS13 NUP93 FDXR PSMD13 NXN SMC1A SQSTM1 RHOA FEN1 NOLC1 RHEB SNX6 DDX55 SLC25A5 LARP4B SCN4A CAPZA1 PSAP IMPA1 MTHFD1L NDUFA6 PPP1CA CORO1C EIF4G1 PSMC2 MIA3 LSM1 S100A10 DBN1 MYBBP1A RRP1 RNF40 DNAH2 NDUFS1 XRCC6 IPO11 SEC24C EIF3E TMX1 JMJD6 SNRPB2 PRKCSH NUP155 SRP68 HAT1 ATP5F1B PNO1 SF3A1 HNRNPK NAT10 SAP18 SLC3A2 TBL3 SNRNP40 PMM2 TPM1 RPLP2 ARL2 NME3 CPT1A IPO4 DHX30 AIMP2 ME2 EIF4E DHX33 INTS1 CHD5 CLIC4 PFKM BLVRB PRDX3 RPL28 PYCR2 PCBP2 UCHL5 GNAI3 LTA4H LSM12 ACO2 SYNGR2 USP15 PAFAH1B2 PDHB RIOX2 CACYBP PPP1R7 SGTA RPL23 PSMA4 PAFAH1B1 LASP1 WDR12 CYB5B USP5 NT5C2 RBM39 KIF15 ALDH18A1 ITGB4 SLC25A11 ENO2 EEF1A2 CKB ABCF2 GGCT VCL FASTKD4 PSMC4 POMP PRPF31 LETM1 TKFC PSMD7 PPID ANXA5 RPS3 ATR RPL36AL MATR3 ROCK1 CMBL CHD3 MIX23 PPIH MGST3 USP10 PUF60 NOP56 ITPR3 DPM3 TRIM25 ANXA1 RCN1 PNPO TTLL12 RBM19 EIF4B SMS SLC25A1 HSPD1 LUC7L2 NDUFB5 DDX10 PSMD14 RPS4X POP4 ATP5MG COPB1 WDR1 ERP29 MTPN S100A6 BPNT1 LAMP2 HP1BP3 MYH3 H2AC1 GNAI2 DERL1 MMS19 PFN1 ENO1 ALDH9A1 PGM3 HSD17B12 RO60 AP2B1 ISYNA1 TCP1 ALDOA PRPSAP1 RPS25 LIG1 PSME3 BZW2 AHCY DNTTIP2 EEA1 SPCS2 ELAVL1 EGFR KIF4A GLO1 RBM3 GMFB SLC9A5 PSIP1 MAT2A UPF1 ADAR RPL4 RANGAP1 RPLP1 LRPPRC GLMN EXOSC8 UBXN1 TUBB4B PDCD10 VDAC3 DYNC1I2 DPCD RPS12 MKI67 XPNPEP1 TBC1D4 UBLCP1 DCTN2 PSMA1 USP4 ACIN1 TRPM7 SRSF1 PTGES2 RPS20 GMPR2 PDP1 PPP5C CFL2 RRM1 MSN SERPINB9 DCPH1 RRP12 SERF2 SDAD1 MRPS7 TPR EIF3L MRPS27 PSMB6 LSM8 VTA1 SUPT6H BAIAP2 NT5C POLR2H TPD52 RPL34 HBG2 ATP6V1E1 TIMM50 ITGA3 PPAN DUSP15 DIABLO NIFK PRP4K NUDT2 SENP3 PSMD8 TRIP13 DDX17 MCM2 SMU1 DCTPP1 S100A4 TRMT61A TCOF1 PSMB7 MACROD1 AK2 HYOU1 IDH3A USP11 PRMT5 PPA2 RPL5 GSTP1 CTNNA3 CCT6A ELOB SF3A2 POLR2E RPF2 WDR36 HNRNPUL1 WDR89 ANP32B PIR MALT1 EIF3G PRPS2 SNRPF AARS1 PTPA SPAG9 CAB39 UBE2K DNM2 ESYT1 WRN GTPBP4 DDX54 RPL27A RIDA DDX23 BLMH SUPT16H RPS23 FLNA SMC3 APRT CANX HSP90B1 SNRPD1 PSMA6 RFC1 SHMT2 ASPH LMNA MYO1C TAX1BP3 NOC4L RRM2 HMGA2 RPL29 SLC25A3 PRDX4 NKRF RPL15 RPL24 ETF1 RAD23B SEC24A SYMPK NSFL1C KTN1 NT5DC1 TUBB6 SEC61G KRT18 SUCLG1 LENG8 MTAP PDCD5 ATG3 MYDGF NEDD8 HNRNPU PFKL HSD17B10 UBA1 NIP7 EIF2S1 SNX2 IGBP1 ABCC1 BZW1 DDX49 MPHOSPH6 THOP1 ANP32E MCM4 HNRNPD SEC31A TMED9 CSDE1 DPM1 APMAP MRPL21 SLIRP RBX1 CLTCL1 PA2G4 VAPA C12orf43 NAE1 CD44 SCP2 EIF4A3 RUVBL2 NUDT21 SRP72 RPS27 RAB35 CBX3 PRMT1 MTHFD2 RPS15 ACTR2 PSMA7 STOML2 GDI2 CPSF1 NUP160 RRP1B EBP HIBCH CRABP2 PCNA SLC7A5 CDK12 SNRPG HADHB PSME1 ETFA IDE ILF2 LACTB2 FKBP3 PGM2 RPS19 UTP25 AP3D1 AGPS ADRM1 CTPS1 RPS6 PPIF CHCHD3 RPL35 FTH1 BTF3 LARP1 PYGL DBI SMYD5 CCT2 RNPEP PRPF19 WDR3 TFRC RMP64 DHX15 ABHD11 HMOX1 RAB1B PSMG2 CRNKL1 EIF2AK2 RPLP0 SLTM RCL1 H1-4 CEP131 PLCB3 NUCLEOLIN MCM6 USO1 RAN CDC73 SF3B2 MAP4 IQGAP1 LYPLA1 IL18 MTCH2 MRPL49 GARS1 RACK1 TENT4B PSMB2 CNDP2 MCM3 GLRX3 SRSF4 NPM3 NAA10 OAT MYOF ISG15 MAD2L1 YBX1 GAPDH MCM5 THRAP3 EXOSC9 PSMG3 PHF6 CMPK1 PNP WARS1 DSG2 ALDH1B1 RPIA PLIN3 NACA HDGFL2 KCMF1 ASPM PSMC5 FKBP4 HNRNPA2B1 NDUFA10 NHERF1 PAXX SEC23B ELAC2 NLN SRSF6 GSR DDX6 GLG1 LSM3 CYRIB HSP90AA1 RPS21 ARF5 PCMT1 SRM STMN1 AKR1B1 PCID2 NCDN SRSF9 USP36 LAP3 CAVIN1 HSPB1 EPB41L2 SERPINB6 IFT25 COPS4 TARS1 EXOSC4 KLC1 TOMM22 RPN1 PDS5A TBCB DDB1 GRPEL1 POP5 CARS1 HNRNPH1 HNRNPUL2 TSR1 ATP6V1B2 TTLL3 MROH2A ARPC3 PGRMC1 RPS6KL1 TSNAX SOD1 SNRNP200 YKT6 NCAPD3 CUL3 VPS29 QDPR CARM1 NGDN SON TPP2 VDAC1 FCF1 TFG ELOVL1 CCT4 GLOD4 ROCK2 TRAP1 AP3S1 LDHB RPP40 HSD17B4 S100A16 SNRPA OLA1 ACLY SPOUT1 RPF1 KDELR2 LGALS3BP FAM3C PTBP1 PGLS PFDN4 COX4I1 NDUFS2 POLR1A PSMD12 SPR RPS8 KPNB1 PRDX5 AHNAK2 SART1 RPL18 GYS1 ATP5ME MRPL19 PPIA UTP20 DCTN1 RPL30 TPT1 SARNP COPZ1 HDDC2 DYNC1H1 BCLAF1 LDHAL6B ACOT9 NDUFB10 HECTD1 DNM1L ADH5 HSPA5 BLVRA AHNAK HDGF RRBP1 MPST EIF3M PAICS IMP3 PABPC1 GNAI1 POP1 SBDS GNL3 PABPC1L RAB7A QARS1 CDC37 PSMD4 DDX24 MLEC VPS26A PELP1 GSS ASCC3 ZCCHC7 SFPQ ANXA2 ATP12A DDX51 LMNB2 RPL12 NUDC GPD2 SEC13 TPM4 SH3BGRL3 VBP1 HSP90AB1 NAP1L1 BLOC1S5 YWHAG GBF1 EEF1D ANXA11 PARN EIF3B RPL13 SMARCC2 MARS1 ARPC1B RUVBL1 EPHA2 MAGEB2 PXMP2 HDLBP UTP15 PABPC3 RPS5 HNRNPH2 SERBP1 NOL10 METAP1 UBE2O PSMG1 NUTF2 ATP6V1A RRP7A SRSF3 APEX1 PSMF1 EIF3I TYMS FAF2 ACSL3 COMT GPATCH4 NUP107 HEATR1 HMGB3 ACYP1 ACTA1 UQCRB NIBAN2 SH3BGRL PSME2 PFDN2 ACOT7 UTP14A NDUFS8 CBX1 AQR AKAP12 CAP1 THOC2 TMEM33 TRA2B COPE MTDH CAPZA2 EBNA1BP2 TMED10 IGF2BP3 UTP23 DLAT MYH10 HNRNPH3 SARS1 THEM6 ABHD10 ACAT1 UBE2M PCBP1 PSMA2 NARS1 PSMD1 EWSR1 KDELR1 TUBB4A RFC5 PDIA4 PTPMT1 SMC4 PPP6C UBTF DNAJC7 SF3B3 RAP1GDS1 CCT8 NAXE SDF2L1 RPL36 SLC25A6 DRAP1 RPL37A MACROH2A2 AIFM1 GALE PCK2 RDX RAB6A CAD EXOSC1 COPG2 NUP35 HSPA4L RBM4 ABHD14B DDX42 H2AC21 TNPO1 PRPF40A GART GCLM ALDH7A1 DHX9 CCT5 PCBD1 ALDH2 TNPO3 SNRPA1 HNRNPR COXFA4 SEPTIN7 TBCA CTNND1 IPO9 ITGB1 GRHPR DARS1 RPL3L SUB1 EEF1A1 FNTA DSG1 APEH PNN TECR HK1 PRPSAP2 PSMD10 CYB5R3 ACO1 CAND1 YARS1 HDAC1 PPP2R1A DDX46 TXN PPP4C FSCN1 WDR74 TEX10 COTL1 TK1 GAMT CSTB CISD1 ATP2A2 OCIAD1 RPS11 RMDN1 PICALM EIF3K PPM1G USP7 SMARCA4 SNX1 YBX3 PMPCA NOL6 CTNNA1 POLR1C IARS2 ANXA6 LBR RAB5C MDN1 EIF4G3 DNMT1 PSMC6 MTREX GBE1 AHSA1 RAB5A TMED2 NSUN5 UQCRC1 RGS10 RPL31 PFKP EIF5B UMPS MCM7 NAP1L4 PABPC4 EIF3D GTF3C1 KHDRBS1 STIP1 ACAT2 ABRACL TRMT1L FTL SF3B1 MSH6 RPS3A GFPT2 RAB1A IK OTUB1 EFTUD2 RPL10A TWF1 NAA16 AIP HNRNPA3 CYFIP2 KIFBP RFC4 PSPC1 CLTC PRPF8 RPL8 UBE2L3 DLD CAPZB SSB SPTBN4 SAFB MRPS34 UBA2 P4HB CAPG EXOSC2 SRP14 DKC1 TIGAR ARF6 FANCI CDK2 ADK ANXA3 NSF UBE2H CSE1L PLS1 ESD REXO4 SEC11A BCAP31 NVL EEF2 KIF5C MACROH2A1 ACTN1 SUCLA2 CYC1 NOD2 EEF1E1 GSN RRP36 PAIP1 PMPCB PPP1CB FLNB IGF2BP2 SURF6 GMPS NCAPD2 GIMAP8 CNBP TPI1 GIT1 NIT2 SF3A3 JUP PRDX6 DDX21 NDUFA12 AKR1E2 VPS35 NAA15 RPL35A DNAJA2 MAT2B DYNLL1 PWP1 ANXA7 FAM162A MAP1S UFD1 HINT1 PSMB4 UNC45A WDR18 CSNK2A2 VCP H1-0 SURF4 CAV1 TOMM34 NCBP2 STK39 U2AF1 HKDC1 CTNNBL1 GFAP COPS2 BUB3 STAG2 EIF3A NUP133 ACP1 NME1-NME2 TBCD RAB18 ATL3 OGDH DHX37 TOMM40 DHX29 IPO5 ETFB ECH1 URB2 GANAB ARL3 DDX39A RSL24D1 TKT ALYREF S100A11 TXLNA H2AX MGST1 LUC7L3 RANBP6 SPCS3 ANP32A HMGB2 NIF3L1 DCD NPM1 EIF3F CCDC171 CHMP5 PGK1 HNRNPA0 RPL22 GEMIN5 SND1 DCAF13 SLC25A10 PLEC RNH1 RPS24 AK3 CMSS1 ATP5F1A AKR1A1 CCT7 TJP1 ATXN2L SART3 ECPAS YTHDF2 UBE2I MYO6 STRBP CBFB EIF2S3 SRSF7 G6PD EMG1 FGFR2 PKM RAB10 KHSRP LGALS1 PYGB RANBP1 ACOT13 DDX31 PSMD6 NSUN2 CS ALDOC FKBP2 NONO WDR75 LAS1L EIF4H MDH2 ASNS CAPN2 HSPA9 ELP3 NOP53 ARPC5L MVD HBS1L RPL3 UBA6 AP1B1 USP14 SAR1A IDH1 PDGFRA DLST TLN1 GFUS PAFAH1B3 NUBP2 VPS13C TTBK2 CPNE1 SFXN1 CTNNA2 FASN ITPA COPS3 COPS8 CAT ACSL4 NCAPG RPA1 MAP2K2 DYNLT1 KIF5B YWHAB RPL21 NOP58 CWC27 NUDCD2 RTN4 MSH2 ATAD3B UTP11 RPA3 MYH14 C1QBP UCHL3 PDIA3 PABPN1 LYPLA2 DNAJB1 NUP210 SMC2 COPA LARS1 PEBP1 PHB2 FUBP1 COPG1 TARDBP UGP2 RCC1 SF3B6 WDR77 BANF1 H2BC12 PBK TOP2A RRS1 SAMHD1 XPO7 TPD52L2 EIF2A GTF2F1 CPNE3 ARPC2 SEPTIN11 ME1 PDCD11 NDUFV1 PYGM IDH2 NIPSNAP1 DHX8 PLS3 CAPN1 RSL1D1 DDX50 ACADVL UGGT2 PDXK SPTAN1 BRCA1 HLTF MOV10 PGRMC2 ATIC STAT1 NOM1 URB1 RAB3B RRN3 CEBPZ GFPT1 HNRNPL CTR9 EZR SLC2A1 PAK1IP1 HSPA6 NDUFS3 POLR1G CALR RANBP17 DNAAF5 PHPT1 AP3B1 STON2 SLX9 EMD GEMIN4 PEDS1-UBE2V1 XRRA1 SLC38A2 ILF3 ATP5F1C STRAP XPO1 HADHA DAD1 PDS5B POLRMT TXLNG FARSB MYH9 AIMP1 NAMPT GAA TOP2B DDX18 MAK16 NOP9 ITGA2 EIF3H HSPA4 CAPRIN1 UQCRFS1 EIF4G2 UCK2 EFHD2 HSPE1 NLE1 NUMA1 PLPBP IARS1 MICU3 NOL11 RBM28 CALU ESYT2 ACTN4 POLR2A DNAJA1 NOP2 DIAPH1 MRTO4 TRRAP ATP5MK ENOPH1 PRKAR2A FXR1 WDR55 TTN ATP6V1C1 ERH RPL18A SSR4 HPRT1 PGD NSA2 SMCHD1 PDAP1 CFL1 TXNL1 ATP5PB NELFCD PPP1CC SEC61A1 RPS27L NPLOC4 SERPINB1 DIMT1 RBM34 SRSF5 ARHGAP18 CPSF6 NOC3L UBA52 SF3B5 LRRC59 ELP1 EEF1B2 MYO1B TOP1 TPP1 AGK MAPK8IP3 TXNRD1 VAT1 TMPO CHORDC1 EXOSC10 PSMA5 RPL23A FABP5 RPL19 PRDX1 AP2M1 MYG1 RANBP2 MAPRE1 GRB2 TOP1MT MAP1A FARSA GNB1 RHOC SORD TXNDC17 SNRNP70 PSMD11 EXOSC3 POLR1F ADSS2 RPP30 DSP PSMA3 FDPS MAPK3 RARS1 PHB1 ATXN10 PYCR1 NOP16 MYO1A PARVA PGK2 SMARCA1 RPL27 KIF2C TRMT112 PSMC1 ENO3 TPM3 PSMB1 EPRS1 GPI BIRC6 EIF4A1 NQO1 SPTBN1 CKAP4 XRCC5 RALY IQGAP2 G3BP1 PSMD5 CIRBP HSPBP1 SKP1 FGFR1 DDX5 AK1 SERPINH1 FNBP1L ITPRID2 ISOC1 RPN2 MRPS23 MYL6 ALDH16A1 GRWD1 ARF4 HNRNPF HDAC2 DDX56 DAP3 MDH1 GNL2 SCRN1 NELFB PTGR1 PTPN1 YWHAQ PDCD6IP TSN UTP6 EPHB4 HARS1 OXSR1 NOA1 GSTO1 PUM3 U2AF2 ABT1 GSTK1 TALDO1 PHF5A FBL IMP4 PTGES3L-AARSD1 CLTA FLNC SUGT1 BSG RPL6 FBLL1 SNRPD2 RPL32 SRRT PSAT1 CAPNS1 TRIP10 PARP1 CCDC137 RPS14 LONP1 HMGA1 ESF1 METTL1 MACF1 HEXB SYNCRIP IMPDH2 RFC2 PSMD2 TUBA4A SMARCA5 SLC16A3 PPA1 DDX27 USP9X NANS FAT1 NUDT5 CA2 KARS1 PSMC3 NOP14 ACTN2 REEP6 AP2S1 CPOX LYAR SMARCA2 RCC2 MMP24OS PES1 GCN1 RBP1 GTF2F2 TMED7 ACTBL2 OXA1L SP100 RPL38 MAPK4 RAB14 LDHA SEPTIN9 RSU1 ALDH3A2 CCT3 FUS CNOT1 ATP5F1D RALYL PPIB PPAT PRPS1 EPCAM POLR1B UQCRC2 PRPF6 CTSD WDR43 SMARCC1 PTGES3 DDX47 ECI1 SNRPD3 MOGS STK24 PTCD3 NUP188 PFDN5 CKAP5 TUFM TUBA1C ABCE1 SLC1A5 DPYSL2 HNRNPAB SNU13 DCXR AP1G1 PFDN1 TBK1 FLII RAB21 CDC42 TOMM70 IDI1 ARCN1 DNPH1 NUP98 POLD1 NASP VIRMA EXOSC5 UBE2S PEPD ATP1A1 SHMT1 CCDC88B HRNR GATD3 IDH3B ZFR ATP5PD CUL1 MCMBP DDX1 MTOR TRIM28 PGM1 PRKAR1A RPS16 NAA25 PAPSS1 UTP18 SSRP1 ALDH1A3 NCBP1 MRPL43 YWHAZ NOL8 DHPS REXO2 PRDX2 RTRAF SERPINB5 GDA MAP2K1 GCSH LGALS3 CLUH SRRM1 SEC23A FTSJ3 UBAP2L EXOSC7 PTRH2 KRR1 GOT1 RRP15 PFAS VAPB BRIX1 UTP4 RRP9 DUT DSTN DIS3 ANXA4 PSMB5 YWHAE SUMO3 CCDC47 NHP2 HNRNPDL SFN UTP3 G3BP2 COPB2 XRN2 BMS1 LMNB1 DHX40 UBE2V2 GDI1 TPM2 MRPS9 COX5A AGL NPEPPS RAB25 CHD4 SSBP1 EIF1 UGGT1 TAGLN2
Column: supp_M115.048991_mcp.M115.048991-2.xlsx-Suppl_Table_1a-ENSEMBL
Caption: Supplemental Data

Genes (20): XRN2 RFC5 EXOSC4 DDB1 EXOSC3 CUL4B XRCC6 MCM7 MTREX MCM6 EXOSC10 LSM2 FEN1 XRCC5 MCM3 MCM4 MCM5 DIS3 MCM2 RPA1
Column: supp_M115.048991_mcp.M115.048991-2.xlsx-Suppl_Table_1d-Gene_Names
Caption: Supplemental Data

Genes (40): KIF14 KLHL5 KIAA0319 HRNR DHX32 SRGAP1 TMPPE OMG CLGN TMCC2 POMGNT2 SPEF2 KRT1 CCDC40 TDRD15 BBS12 TENM1 XPO6 TUBGCP3 ARHGEF39 HSPA5 FKBP15 MCM6 DLG4 GPR174 RPL7A GALNT17 TANC2 ASZ1 TAF12 LMCD1 NID2 CRYBG3 BANK1 MCM2 BIN1 H1-6 HSPB7 C7 MAP3K1
Column: supp_M115.048991_mcp.M115.048991-5.xlsx-Phospho_STY_Sites-Gene_names
Caption: Supplemental Data

Genes (527): MGST3 MCM5 MACF1 RNH1 SERBP1 LYZ TPP1 SLC25A1 TSLIG3A TUBB6 KIF14 DNAJA2 RPL38 IMPDH2 DCAKD PLEC UBE2L6 RPS5 GDI2 MOGS RPL32 COL8A1 MTCH2 CNOT4 CAPZB PSME2 RPL34 ACTG1 CLPB TSLIG3B CAT TMCO1 GANAB TFG SLC25A11 UQCRC1 CAP1 SKP1 TUBA1A NEFM UQCC1 MTAP RTRAF DSTN PPIA GRB2 PARK7 HMCN1 SNX9 NDUFS1 DNAJC7 MYH9 HNRNPF CMYA5 SND1 RSF1 DDX17 TUBA4A DDX6 DSP SSR4 PDIA6 RNF213 TBK1 HSPA2 EPPK1 SEC23A FARSA TRIM25 VSIG8 PFN1 TOMM70 LRPPRC PCBP1 GAPDH MUC16 RPS20 PCBP2 RPA1 HNRNPD ARF4 PSMB6 DDOST CSK AHNAK HDAC10 CCT6B CRTC3 MSN ADSL ILF2 EWSR1 IGF2BP2 TRAPPC5 CRKL HNRNPA2B1 OPA1 PRDX1 CSTB RACK1 YARS1 PSMD3 RPL15 RGS7BP NCLN SFN RPL18 XRN2 CCT6A YTHDF2 RPS18 S100A8 PABPC1 YWHAQ PDCD6 RPL27 HADHB TPR RPLP2 DNAJC10 GSTP1 PSMB2 CARHSP1 RPL18A DPYSL2 KRT32 CDC42 PIP CSE1L HNRNPU UTRN ATP5F1C OCIAD2 C8orf82 LRRC59 ARG1 MLEC SERPINB12 SERPINB6 DYNC1H1 PRKDC RPL24 RPS11 RPS25 PPP2R1A UGP2 POLDIP2 SNRPA1 IL36G NACA G3BP1 CALML5 PICALM CLPX CTPS1 CNOT12 H4C1 RPL12 TUFM DCP1B GCN1 TAGLN2 SRP72 MYL6 GLRX RPS19 ACOX1 PLPBP NUP62 MYO3A BAG4 FASN IQGAP1 CKAP4 ANXA1 CIAO2B BOLA2 RPL5 MAGED2 MCM3 HSP90AA1 SPCS2 FASTKD4 MVP SLC25A13 RTCB SNRPD3 QSOX1 ABHD14B YWHAB XRCC6 SNRPD2 TAB2 RPN1 CLU UPP1 DDX21 TUBB4B EEF1A2 DHX9 HAL HSPG2 CS JUP TDRD15 TBKBP1 PRDX3 FBL ATP5F1A RPL13A RPS9 HNRNPR RPL23 DNPEP CCT2 RPS3 ASF1A SLC17A4 DSC1 ELOB CDA MAP3K1 ACADVL FBXO3 MIF LMNB1 HNRNPAB GGH FLNA PKM RPL3 CPOX RARS1 S100A9 HSP90AB1 RPL10A MAPK1 BLMH LGALS1 NUDT16L1 NMT1 RBM3 HNRNPK LANCL2 GLS PSME1 TXN GFPT1 PFN2 PNP C1QBP FHL2 TCP1 PRDX2 RPS14 KDELR1 ALDOC PAICS PSMB1 DPYSL3 KPNB1 HBG2 G6PD PRMT1 RPL22L1 RCN2 RPL17 SEC13 TIGAR UBR4 SERPINH1 APOBEC3C SBSN RPS15A RPL7 FASTKD2 NUCLEOLIN DCD HSPD1 DSC3 S100A11 TUBB3 RPS16 HSPA9 HNRNPC TMEM33 RPL31 SPATS2L RPL13 FLNB CLTC ATP5PB EIF4G1 CCT8 FN3KRP EIF3F PPIB SYNE1 PHGDH EIF3D ILF3 CFAP418 TKT ACP1 CSRP2 ALDOA NME1 SPCS3 HNRNPL AGPS CTNND1 SDF2L1 SET CFL1 TLN1 DOCK2 RPL30 CHMP1A CAD RPS28 ATP5PO RPL27A SLC25A3 SUB1 CALR LGALS7 TUBA1C TAB1 CAPZA1 KRT2 H3C15 RCC2 XRCC5 FSCN1 ARPC4 EIF5A FABP5 EIF2AK2 HEATR1 SEC23B SEC24B STAU1 CAPZA2 EIF4G2 USP9X TUBB TGM3 EEF1G ERP44 RRM2B ASPRV1 CAPN1 HNRNPM ARCN1 KHSRP GSR RPS27L HSPA8 CCT5 MCMBP EHD4 PRKAA1 RPS27 DNAJA1 NPM3 HBG1 CASP14 PFKP TRIM32 HNRNPUL1 ACSL3 SYCP1 HSPH1 UBE2L3 MRPL49 NPM1 RPS3A TMEM109 ISOC2 GART GSDMA AHCY ATP5F1B PHB2 KRT6B CTNNB1 NT5DC2 VIM MAT2B HADHA EEF1D RBM14 RPS10 TTC39B MAPK3 MYH14 RPL23A S100A3 TUBB4A PTER TARS1 TARDBP FLNC MCM2 TCP11L1 PUF60 AP2B1 HARS1 CCT3 RPS13 RPL9 LYPLA2 DPM1 NEU2 LGALS3BP NCCRP1 SNRNP200 PA2G4 NAP1L1 TPI1 HNRNPA3 KRT5 PGK1 EZR ABCE1 FARSB DMD EEF2 ZFP69B TIMM50 GDA MTHFD1 AZGP1 ABCF1 CALU TGM1 MMS19 CCT4 LMNA NOLC1 RPN2 H2BC12L SERPINB3 FKBP4 HSPA5 SLC25A5 SNX1 RPS23 SEC22B DHRS2 RPS12 MCM6 STIP1 CBX3 SNX33 NEB RPS8 HSPB1 RPL7A PSMD2 SEC16A NARS1 HSPA1A SRP68 SLC3A2 TGM2 SNU13 DDX1 SFPQ LDHA SYNCRIP RPL11 BAG2 DHX32 EIF3B SRSF3 RPL35A P4HB GNPNAT1 LDHB VCP DDX5 PDIA3 PSMB3 PTBP1 EIF3L ADA MKI67 TTN PKP1 ME2 RPS4X PHF5A CNP KARS1 U2AF2 DSG1 KRT18 GIGYF2 CSTA MAT2A DUT FKBP15 ACTBL2 HDAC6 CCT7 HSP90B1 MCM7 MCM4 NPLOC4 RPS29 PTGES3 SLC1A5 LANCL1 PCMT1 RPS7 DERL1 ENO1 COTL1 RPL22 PSMB5 RPL28 XPO1 KPNA2 RNMT IAH1 SCFD1
Column: supp_M115.048991_mcp.M115.048991-3.xlsx-MCM2-Gene_names
Caption: Supplemental Data

Genes (69): DSG1 MLEC PRPF8 DSC1 ACTBL2 KRT19 ILF3 MYO1C S100A8 DDX27 SF3B1 MCM2 KRT2 NUCLEOLIN KPRP HSP90AB1 ACTN1 VIM RPS18 LMNA SLC25A5 WDR36 ATP5F1A PKM MCM6 TOP2A HSPA9 THRAP3 H4C1 PYGL PHB2 GAPDH JUP DSP DHX9 DCD NOP2 KRT18 LANCL1 SBSN SF3B3 PYGB SFPQ S100A9 MCM5 NES DBN1 TGM3 HSP90AA1 AZGP1 FBL HNRNPA3 MYH9 NAT10 HNRNPA2B1 LGALS1 ERP44 HNRNPU MCM3 PELP1 CALML5 SNRNP200 DDX21 ILF2 PRDX1 MATR3 PIP DHX15 ENO1
Column: supp_M115.048991_mcp.M115.048991-3.xlsx-MCM5-Gene_names
Caption: Supplemental Data

Paper: PMC4587322
